Paper: PMC9262778
Gene lists read by software from the paper's tables and supplementary files (Rummagene). Names were converted to human gene symbols, whatever the organism studied; row order is not kept.

Column: v1.xml-Table_1-Gene
Genes (6): NUDT15, ACYP2, UGT1A1, ARHGEF10, DPYD, CEP72
